Paper: PMC2885894
Gene lists read by software from the paper's tables and supplementary files (Rummagene). Names were converted to human gene symbols, whatever the organism studied; row order is not kept.

Column: v1.xml-Table_1-Myotubularins
Genes (7): MTMR4, MTMR7, MTMR8, MTMR14, MTMR3, MTMR2, MTMR1
